Paper: PMC7332439
Gene lists read by software from the paper's tables and supplementary files (Rummagene). Names were converted to human gene symbols, whatever the organism studied; row order is not kept.

Column: mmc2.xlsx-Sites_of_Iterest-Original_codon
Caption: automatic tracking at the https://cov.lanl.gov website (Figures 7A and 7B; details are provided in **Table S2**)  Table S2. Summary of Spike Variations as of May 29, 2020, Related to Figure 7This is a spreadsheet with tabs including the following data: i) Sites of interest: A listing of all sequences with amino acid changes in sites of interest in Spike (those that reach > 0.3% of the global population, or if in ACE2 contact regions, > 0.1% of the population). ii) D614G: A separate tab for D614G variants. iii) Spike Variation: A tally of all amino acid variants and the overall entropy for each position in Spike, as well as the entropy for each 10 amino acid contiguous stretch across the protein, is listed (https://www.hiv.lanl.gov/content/sequence/ENTROPY/entropy.html). This table includes annotation of the RDB location and ACE2 contact sites. Regular updates of all information in Table S2 can be found at http://cov.lanl.govcontent/index
Genes (8): AGA, CAT, FBN2, GCG, GLS, GLYAT, QPCT, TSHZ1
